Paper: PMC8122078
Gene lists read by software from the paper's tables and supplementary files (Rummagene). Names were converted to human gene symbols, whatever the organism studied; row order is not kept.

Column: NIHMS1689276-supplement-Source_data_Fig5.xlsx-Fig_5e-HLA-A
Genes (5): HPRT1 HSPA5 CALR HLA-C TAP1

Column: NIHMS1689276-supplement-Source_data_ED_Fig3.xlsx-ED_Fig_3c-Unnamed_0
Genes (9): HLA-E HLA-DMA HLA-F IFI35 CXCL9 IRF1 HLA-DRA NLRC5 C1S
